Paper: PMC8297974
Source: Rummagene, which extracts columns of genes from supplementary tables. Genes are given as human symbols even where the study used another organism, and not in the table's order.

Column: DataSheet_1.doc-1-Gene
Caption: relapse. The resected specimens were histologically examined using hematoxylin and eosin (H&E) staining ( **Supplementary Figure 1**)  Click here for additional data file
Genes (5): CCL18, CCL5, CCL8, CPS1, HSPA1A
